Paper: PMC11514402
Gene lists read by software from the paper's tables and supplementary files (Rummagene). Names were converted to human gene symbols, whatever the organism studied; row order is not kept.

Column: IPHB_62_2415643.nxml-Table_2-Target_point
Genes (5): PRKACA, HIF1A, NFKB1, SRC, HDAC2
